Paper: PMC7617037
Gene lists read by software from the paper's tables and supplementary files (Rummagene). Names were converted to human gene symbols, whatever the organism studied; row order is not kept.

Column: v1.xml-Extended_Data_Table_2-Nearby_Gene
Genes (26): AGMO, AKAP11, ANXA10, C16orf82, CBLN2, FHAD1, HAUS4, HS3ST1, JRKL, KCNJ2, KNG1, LRRC52, MACROD2, MSMP, MYDGF, NAA60, NETO1, RUNX1T1, SLC2A12, SPATA20, STARD13, TACC2, TMEM86B, TRPC3, VAV2, ZBTB20
